Gene lists read by software from the paper's tables and supplementary files (Rummagene). Names were converted to human gene symbols, whatever the organism studied; row order is not kept.

Genes (6): ANK1, BDNF, GABRD, IKBKE, MMP9, NGB
Column: srep20957.nxml--Gene
Caption: these genes is significantly upregulated by AZA-treatment in both cell lines (Fig. 7 and **Table 5**)  Results of qPCR and CpG pyrosequencing validationZFTMABDNFNGBHES1-4GABRDANK1MMP9IKBKE

Genes (1296): AAK1, AAMDC, AAMP, AASDH, ABCA4, ABCB6, ABCC3, ABCD4, ABCF3, ABCG4, ABHD12, ABHD14A, ABI1, ABRA, ABTB1, ACACA, ACAP3, ACD, ACO1, ACOT11, ACP1, ACP6, ACRBP, ACSL1, ACSS1, ACTA1, ACTR2, ADAM32, ADAM9, ADAMTS19, ADAMTS7, ADAR, ADCK2, ADCY2, ADD2, ADK, ADPRH, ADPRM, AFAP1L1, AFF1, AFTPH, AGA, AGAP3, AGBL2, AGFG1, AGRP, AIFM2, AKAP11, AKAP13, AKAP14, AKTIP, ALAS1, ALB, ALDH7A1, ALDOB, ALG11, ALG3, ALS2CL, AMN, AMPD1, AMT, ANK1, ANKH, ANKK1, ANKRD13C, ANKRD13D, ANKRD54, ANKS1A, ANKZF1, ANO5, ANXA6, AP1G1, AP2A2, APC, APH1A, APOO, AQP9, ARAP2, ARF1, ARF3, ARFGEF3, ARHGAP10, ARHGAP22, ARHGAP31, ARHGEF33, ARHGEF39, ARMC9, ARR3, ARV1, AS3MT, ASH2L, ASPN, ASTE1, ATG13, ATL1, ATP13A1, ATP6V0E1, ATP8B2, ATP9A, ATRIP, AXIN2, AZIN1, B3GNT2, B4GALT4, B9D1, BACE2, BACH2, BAG5, BAIAP2L1, BARD1, BATF3, BAX, BBS2, BCHE, BCL6, BCL7A, BCLAF1, BET1L, BGLAP, BHLHE40, BICD1, BIN3, BLM, BMF, BMP1, BMP5, BMPR2, BSPRY, BTBD2, BTC, BZW1, C10orf90, C1GALT1C1, C1QBP, C1QTNF2, C1orf159, C2orf69, C6orf89, C9orf152, C9orf85, CA10, CA6, CA9, CABLES1, CACNA1C, CACNA1G, CACNA1I, CACNG3, CACNG4, CACTIN, CACUL1, CALB1, CALHM3, CALHM4, CALHM5, CALML3, CAMK1, CAP2, CARD11, CARS1, CASC3, CAV2, CBLN2, CBX4, CCDC12, CCDC27, CCDC51, CCDC78, CCDC80, CCDC88A, CCER1, CCL5, CCNC, CCNF, CCNI, CCNYL1, CCR4, CCR9, CD200, CD34, CD4, CD58, CD72, CD80, CD93, CD96, CD99L2, CDADC1, CDAN1, CDC16, CDC25A, CDC34, CDCA3, CDCP2, CDIN1, CDK10, CDK14, CDKN1A, CENATAC, CENPE, CENPQ, CEP19, CEP192, CEP57L1, CETP, CFAP20, CFAP410, CFAP53, CFAP65, CFAP70, CFAP73, CFD, CFI, CGRRF1, CHCHD4, CHD4, CHD6, CHGB, CHMP6, CHRM4, CHRNA5, CHST9, CHURC1, CISH, CIT, CIZ1, CKAP2L, CKB, CLCN5, CLCN7, CLDN12, CLDND1, CLIC5, CLIP2, CLK3, CLPS, CLPTM1L, CLSTN2, CLUH, CLVS2, CMIP, CMKLR2, CNGA2, CNIH3, CNOT12, CNPPD1, CNTD1, COA3, COG1, COL4A1, COL4A6, COL6A1, COL6A2, COL7A1, COL8A1, COMMD8, COQ4, CORO2A, COTL1, COX7A2L, COX7C, CP, CPAMD8, CPLX1, CPLX3, CPM, CPOX, CRADD, CRTAM, CRY2, CRYAA, CRYBA4, CRYBG2, CRYBG3, CRYM, CSF3, CSNK1E, CSNK1G2, CSRNP1, CSRP1, CTBP1, CTSB, CTSD, CUEDC1, CYP2W1, CYP39A1, CYP7B1, CYSTM1, DACH2, DALRD3, DBNL, DBR1, DCBLD2, DCHS2, DCN, DCP2, DCPH1, DCT, DCUN1D3, DDAH1, DDX4, DDX49, DDX59, DEF6, DEGS1, DHODH, DIPK2B, DISP1, DLC1, DLGAP4, DLK2, DLL1, DLX5, DMAP1, DMRT3, DNAAF19, DNAAF6, DNAAF9, DNAJB2, DNASE1L2, DNMT3B, DOC2B, DOK3, DPM2, DPP7, DRC10, DRC5, DRD3, DTX4, DUSP12, DUSP29, DYNC1I1, DYNC2LI1, DYNLL2, DYTN, ECEL1, ECPAS, EDA, EDC4, EEF1A2, EFCAB5, EFHC1, EFNA5, EFR3A, EGLN1, EHD4, EIF2B2, EIF2S1, EIF4G1, EIF4G3, EIF5, ELAPOR1, ELAVL1, ELF2, ELN, ELOVL1, ELOVL6, EMP2, ENKD1, ENO2, ENPP7, ENTPD8, EPB41, EPB41L3, EPGN, EPHB1, EPHB6, EPS15L1, ERAL1, ERI3, ERO1A, ESD, ESRP2, ESS2, EVA1C, EVC2, EXO1, FAABTP, FAAH2, FAAP100, FABP1, FABP6, FAM107A, FAM114A2, FAM120B, FAM162A, FAM167A, FAM168B, FAM193A, FANCA, FANCE, FANCI, FASTK, FAXC, FBLN7, FBN2, FBN3, FBXL15, FBXO2, FBXO3, FBXO31, FBXO32, FBXO42, FBXO45, FBXO9, FBXW5, FCGBP, FCHSD2, FDFT1, FDPS, FDX1, FERRY3, FGD5, FGF2, FGFR2, FH, FKBP3, FLAD1, FLT4, FMR1, FN1, FNDC1, FOXK1, FREM2, FRMD4A, FRMPD1, FRYL, FRZB, FSCN1, FSHR, FUCA2, FUT7, FZD1, GABRA4, GABRA5, GABRB3, GABRD, GALE, GALNT13, GALNT17, GARNL3, GCAT, GCLM, GCM1, GCNA, GCNT1, GDF6, GFOD2, GFPT1, GGA3, GJB3, GLA, GLDC, GLOD4, GMNC, GNA12, GNAI1, GNAL, GNG2, GNL2, GOSR1, GOT2, GPC4, GPN2, GPR155, GPR160, GPR34, GPR37L1, GPR55, GPR6, GPR65, GPR75, GPX1, GRAMD2A, GRK7, GSG1L, GSN, GSS, GTF2H1, GUCA1A, HABP4, HACE1, HAO2, HAUS3, HBEGF, HCK, HCRT, HDAC11, HDAC9, HDC, HEATR3, HEATR6, HELB, HEMK1, HENMT1, HERC3, HES1, HEYL, HFM1, HGD, HINFP, HK3, HMBS, HMG20B, HMGB1, HNRNPA3, HOGA1, HORMAD2, HPGDS, HSD17B10, HSF2, HSPA12B, HYCC2, HYI, IDO2, IFNGR2, IFRD2, IFT122, IFT43, IGDCC3, IGFBP1, IGFBP4, IGFN1, IHO1, IK, IKBKE, IL17B, IL17RA, IL17RC, IL19, IL22RA1, IL22RA2, IL2RG, IL9R, ILK, ILKAP, IMP3, IMPG1, INF2, INKA2, INPP5D, INPPL1, INSIG1, INSYN2B, INTS3, IQGAP2, ISM1, ITFG1, ITGA9, ITGB3BP, ITGB4, ITPR1, ITPR3, ITPRID2, IWS1, JAG1, JAK1, JAKMIP2, KANSL1, KBTBD11, KCNB1, KCNH4, KCNJ4, KCNJ8, KCNK10, KCNN3, KCNS1, KCTD1, KCTD17, KDM8, KDR, KIAA0408, KIAA0825, KIAA0930, KIAA1191, KIF21B, KIF24, KLC2, KLF7, KLHL17, KLHL18, KLHL21, KLHL22, KLHL26, KLHL28, KLHL3, KLHL41, KLHL6, KLHL8, KREMEN1, KTN1, KY, L3MBTL2, LAD1, LANCL3, LASP1, LAYN, LBP, LCA5, LEPROT, LGALS2, LHFPL3, LIMK2, LINGO1, LIPT1, LIPT2, LIX1L, LMO3, LONRF3, LOXHD1, LPP, LRATD1, LRCH1, LRIF1, LRR1, LRRC40, LRRC43, LRRC47, LRRC8A, LRRN4, LRRTM4, LSAMP, LSM4, LTBP2, LYPD6, LYRM2, MACIR, MAFF, MAN1C1, MANSC1, MAP10, MAP2K2, MAP2K4, MAP3K2, MAP3K3, MAPKAPK3, MAPKBP1, MARS2, MARVELD1, MATK, MB, MBD4, MBNL3, MBOAT1, MC1R, MCM2, MDK, MECR, MED12, MED19, MED23, MEGF9, MGAT3, MGMT, MIB1, MIF4GD, MILR1, MIOS, MIOX, MISP, MKLN1, MKX, MLANA, MLLT1, MLN, MLX, MLXIP, MMD2, MMP13, MMP24, MMP9, MMS19, MNAT1, MNS1, MPHOSPH6, MPL, MRC2, MREG, MRM2, MRM3, MRPL44, MRPS23, MRPS31, MSANTD2, MSMP, MSRA, MTCL1, MTCL2, MTMR4, MTMR6, MTUS1, MTX3, MXD3, MXRA7, MYADML2, MYCL, MYH10, MYH3, MYL4, MYLK4, MYO18B, MYO1F, MYOZ3, NAGPA, NANP, NAPB, NCAM1, NCF1, NCKIPSD, NDEL1, NDRG4, NDUFAF3, NDUFS8, NEDD9, NEIL1, NEK8, NFIL3, NFX1, NGB, NHEJ1, NHSL3, NIT2, NKAPD1, NKIRAS1, NKIRAS2, NKX2-2, NLE1, NMB, NMBR, NNT, NOP16, NOS1, NOVA1, NPL, NPR2, NPY1R, NPY5R, NR0B1, NR2E1, NR5A1, NRG1, NSD3, NSMAF, NSMF, NT5DC1, NT5E, NTAQ1, NTHL1, NTN4, NTNG1, NTRK2, NTRK3, NUAK1, NUBP1, NUDT1, NUDT15, NUDT19, NUDT9, NUFIP1, NUP43, NVL, NXPH1, OAZ2, OBI1, OCIAD2, OCSTAMP, ODR4, OGDH, OGG1, OPTN, ORAI2, ORMDL1, ORMDL3, OSBPL8, OSGIN1, OTOS, OXLD1, P3H2, P4HB, P4HTM, PAFAH1B2, PAK1, PANK3, PANK4, PANX1, PAOX, PAPSS1, PCBP3, PCBP4, PCDH20, PCDHAC2, PCK1, PCMTD1, PCSK1, PCSK7, PCYT2, PDE11A, PDLIM7, PEMT, PEPD, PEX13, PFKFB1, PGF, PGM2, PGM3, PHETA1, PHF13, PHF6, PHIP, PHKA1, PHKB, PI15, PI16, PIGO, PIGS, PIGX, PIGZ, PIK3C2A, PIK3R5, PIKFYVE, PIMREG, PIN4, PINX1, PKD1, PKP1, PLA2G2E, PLA2G3, PLA2G7, PLA2R1, PLAGL2, PLBD2, PLCL2, PLEKHF2, PLEKHM1, PLEKHN1, PLIN2, PLK2, PLK3, PLPP3, PMPCB, PNISR, PNLDC1, POLE2, POLR1C, POLR2E, POLR3E, POLR3G, POLR3H, POP4, POP5, POPDC2, POPDC3, POU2AF2, PPIP5K1, PPM1E, PPP1R21, PPP2R5E, PPP3CC, PPRC1, PPT1, PREPL, PREX1, PRKCB, PROM2, PRPF39, PRRC1, PSAT1, PSD, PSD3, PSMA3, PSMA5, PSME4, PSMF1, PSMG4, PTCH2, PTGR1, PTGS2, PTH1R, PTMA, PTP4A1, PTPN2, PTPN6, PTPN7, PTPRB, PTPRE, PTRH1, PTRH2, PUS10, PYGB, R3HCC1L, RAB11FIP3, RAB17, RAB26, RAB2A, RAB31, RAB38, RABGAP1, RABGGTB, RAD50, RAD54L2, RAI14, RALGAPB, RALGDS, RAMAC, RAMP2, RAP1A, RAPGEF1, RAPH1, RARRES1, RASD1, RASEF, RASGRP1, RASL11A, RASSF5, RBBP6, RBL2, RBM19, RBM34, RBMS1, RBMX2, RBPMS, RC3H1, RCAN3, REM1, RERE, REST, RFC3, RFWD3, RGS14, RHOD, RLIM, RND2, RNF115, RNF121, RNF144B, RNF157, RNF169, RNF19A, RNF214, RNF217, RNF26, RNFT1, RPA1, RPAP1, RPE, RPL10A, RPS6KA1, RPTOR, RREB1, RRM2B, RSAD1, RSPH9, RSRC2, RTCB, RTKN2, RUFY2, RUFY3, RWDD2A, RXRA, RXYLT1, S100Z, SAG, SAMHD1, SART3, SASH3, SBDS, SCAMP4, SCARB1, SCARF2, SCD5, SCGN, SCN2A, SCNN1B, SCNN1D, SCRG1, SCRIB, SCUBE3, SDC3, SDCCAG8, SDF2L1, SDHAF3, SEC61G, SEH1L, SEMA3G, SERHL2, SERINC2, SERPINB5, SERPIND1, SERPINE3, SETD2, SETD6, SF3B5, SFMBT1, SFRP1, SFXN4, SGK2, SH2D3C, SH3BGRL3, SH3GL1, SH3GL2, SHC2, SHC3, SHE, SHH, SHISA9, SHISAL2A, SHPRH, SIAE, SIN3B, SIPA1L2, SIX4, SKA3, SLC14A2, SLC16A10, SLC16A12, SLC20A1, SLC22A7, SLC25A37, SLC25A46, SLC27A4, SLC30A1, SLC31A2, SLC35B2, SLC35B3, SLC35B4, SLC35D2, SLC35D4, SLC35F3, SLC38A8, SLC38A9, SLC3A1, SLC45A4, SLC8B1, SLC9A3, SLCO1C1, SLCO2B1, SLIT1, SLITRK2, SLITRK4, SMAD6, SMAP1, SMARCD2, SMDT1, SMG6, SMIM8, SMTN, SNRK, SNUPN, SNX1, SNX16, SNX30, SNX33, SNX8, SOCS6, SOX17, SP1, SPAG6, SPAST, SPATA17, SPDYA, SPEG, SPINK4, SPIRE1, SPOUT1, SPP2, SRFBP1, SRGAP1, SRM, SRPK1, SRR, SRRD, SS18, SSTR5, ST6GALNAC2, ST6GALNAC5, ST6GALNAC6, ST8SIA6, STARD3NL, STARD9, STAT3, STC2, STK11IP, STK24, STK3, STK32A, STOML2, STOX1, STRAP, STRBP, STUM, STX19, STX7, SULF1, SUPT6H, SUSD3, SUV39H2, SVEP1, SYBU, SYNJ2, SYNJ2BP, SYNPO, SYT10, SYT17, SYTL4, SZRD1, TACC1, TADA3, TAF11, TAF1B, TAF1C, TAF5L, TAF7, TANC1, TBC1D16, TBC1D8, TBL2, TBPL1, TBX18, TCF7L2, TCFL5, TCIM, TCOF1, TCP11L1, TDP2, TECTA, TENM1, TENM4, TERF2IP, TESK2, TGFBR2, TGM4, THBS4, THEMIS, THRAP3, THRB, THUMPD3, TJP2, TLE4, TLL1, TLR5, TM4SF4, TM9SF4, TMBIM1, TMCC3, TMEM140, TMEM141, TMEM144, TMEM150C, TMEM165, TMEM177, TMEM179, TMEM198, TMEM200C, TMEM207, TMEM214, TMEM243, TMEM266, TMEM267, TMEM268, TMEM35B, TMEM45B, TMEM63B, TMEM74, TMEM79, TMEM8B, TMOD1, TMPO, TMPPE, TMTC2, TNFAIP3, TNFRSF13B, TNFRSF21, TNFSF15, TNK2, TNKS, TNNI2, TNPO1, TNS1, TNS3, TOMM20, TOMM22, TOR1A, TOR4A, TPCN1, TPD52, TPP1, TPRG1L, TRADD, TRAPPC3, TRARG1, TRHR, TRIB1, TRIM47, TRIM62, TRIM67, TRIO, TRIOBP, TRIT1, TRMT10B, TRMT2B, TRPM2, TRPS1, TRPV2, TRPV4, TRUB1, TRUB2, TSC2, TSC22D1, TSEN54, TSKU, TSNARE1, TSPAN12, TSPAN2, TSPO2, TSR1, TSSC4, TSTD1, TTC12, TTC13, TTC38, TTLL4, TWF1, TWIST1, TXNDC16, TYW3, UBAP1L, UBE2H, UBE2Q2, UBE2V1, UBE4B, UBTD2, UCHL1, UGP2, UNC5C, UNC5D, USH2A, USP14, USP28, USP43, UTP25, VANGL1, VAT1, VCAN, VCPKMT, VDR, VEPH1, VGLL3, VPS37C, VPS4B, VSIR, VSTM2B, VSX1, VWC2, WASF2, WBP11, WDR44, WDR6, WDR77, WDR90, WDTC1, WFS1, WHAMM, WNK4, WNT1, WNT9A, WSCD1, WWC1, XCR1, XPA, XPNPEP1, XXYLT1, YIPF5, YIPF7, YRDC, YWHAZ, ZAR1L, ZBTB11, ZBTB18, ZBTB20, ZBTB26, ZBTB44, ZDHHC18, ZDHHC2, ZDHHC7, ZFPM1, ZFYVE27, ZIC4, ZMAT5, ZNF236, ZNF365, ZNF438, ZNF536, ZNF652, ZNF704, ZNF76, ZNF827
Column: srep20957-s2.xls-Table_S1-Unnamed_4
Caption: Supplementary Tables

Genes (243): ABCA4, ACRBP, ADD2, AFF1, AKAP13, AKAP14, AKTIP, ALB, ALDH7A1, AMN, AMT, ANK1, ANKH, AQP9, ARR3, AS3MT, ASPN, B4GALT4, BACE2, BACH2, BAIAP2L1, BCL6, BICD1, BMP5, BSPRY, C9orf152, CA10, CA6, CA9, CACNA1G, CACNA1I, CACNG3, CALML3, CAP2, CARD11, CBLN2, CCDC12, CD4, CD93, CDC34, CDKN1A, CFAP53, CFAP73, CFD, CFI, CHRM4, CISH, CKB, CLIC5, CLPS, CLVS2, CNGA2, CNOT12, COL4A1, COL4A6, COL6A2, CP, CPLX1, CPLX3, CPM, CRYM, CYP39A1, CYP7B1, CYSTM1, DCHS2, DCN, DCT, DDX4, DIPK2B, DLX5, DMRT3, DRC5, DYNC1I1, ECEL1, EEF1A2, EFCAB5, EFHC1, ENPP7, EPB41L3, EVA1C, FABP1, FAM162A, FBLN7, FBN2, FBXO3, FGD5, FGF2, FNDC1, FREM2, FRMD4A, FRZB, GABRA4, GABRD, GALE, GLDC, GMNC, GPR6, GPR75, HBEGF, HCK, HDAC9, HDC, HES1, HFM1, HORMAD2, HPGDS, HSPA12B, IGDCC3, IGFBP4, IHO1, IKBKE, IL2RG, INPP5D, ITPR1, ITPR3, JAG1, KBTBD11, KCNB1, KCNH4, KCNN3, KDR, KIAA0408, KLHL6, LAD1, LANCL3, LAYN, LGALS2, LINGO1, LONRF3, LOXHD1, LYPD6, MAFF, MAP10, MAPKAPK3, MATK, MB, MGAT3, MMP9, MSRA, MTMR4, MYCL, MYH3, MYL4, MYLK4, MYO1F, NCAM1, NGB, NHSL3, NOS1, NTNG1, NUDT19, NUFIP1, OCSTAMP, P3H2, PAOX, PCDHAC2, PCK1, PCSK1, PDE11A, PGF, PKP1, PLA2G2E, PLEKHN1, PLK2, PLK3, PLPP3, POP5, POPDC3, PPM1E, PPRC1, PTCH2, PTGS2, PTPN2, PTPRE, RAB38, RARRES1, RASEF, RASSF5, REM1, RFC3, RGS14, RPS6KA1, S100Z, SCGN, SCNN1D, SCUBE3, SERPIND1, SFMBT1, SHC3, SHE, SHISA9, SHISAL2A, SLC14A2, SLC16A10, SLC35D2, SLC35F3, SLC45A4, SLC9A3, SLCO1C1, SLIT1, SLITRK2, SOX17, SPATA17, SPDYA, SPEG, SPP2, ST8SIA6, STOX1, SULF1, SUSD3, SVEP1, SYBU, SYNPO, SYTL4, TACC1, TCIM, TECTA, TENM1, TENM4, TERF2IP, TGFBR2, TGM4, THEMIS, TMEM179, TMEM198, TMEM200C, TMEM266, TMEM268, TMEM45B, TOR4A, TRHR, TRIM47, TRPM2, TSPAN2, UCHL1, UTP25, VDR, VSIR, VSX1, VWC2, WSCD1, WWC1, ZNF536
Column: srep20957-s2.xls-Table_S2-Unnamed_4
Caption: Supplementary Tables

Genes (92): ADAMTS12, ADAMTS6, ADSS2, AFMID, ALDH18A1, ALDH1L2, B3GAT2, BCHE, BMF, CACFD1, CDH11, CHAC1, COL1A2, COL21A1, COL8A1, COQ8A, CPXM2, CSMD2, CSRP1, CTNNA2, DCHS1, DCX, DIO2, EDN1, ENTPD8, EPHA7, FADS2, FGF14, FHL2, FLRT2, FREM1, FZD1, GASK1B, GBE1, GCNT1, GDF10, GPR39, GRAMD2B, GRID1, GRIK1, H2AJ, H3C15, HINT2, HOXA2, HOXC13, ID4, IL20RA, IRAG1, KCNJ15, KCNJ5, KCNJ8, KCNT2, KCTD12, KLF13, LDB2, LIPG, LYPD1, MCC, MEF2C, MGMT, MYLK3, NENF, NOX4, NPFFR1, NRG3, NTM, NXPH1, PALM2AKAP2, PCDH17, PCDHB1, PDZRN4, PIM3, PLAG1, PSAT1, PTX3, QTMAN, SALL1, SERPINH1, SH3BP4, SLC25A21, SLC38A1, SLC7A5, SLITRK6, SPART, SULT1C3, SYT10, THBS2, TK1, VLDLR, WWC2, YIPF7, ZC4H2
Column: srep20957-s2.xls-Table_S3-Unnamed_4
Caption: Supplementary Tables

Genes (2138): AANAT, AASDHPPT, AASS, ABCA13, ABCA4, ABCB10, ABCB11, ABCB9, ABCC6, ABCC8, ABCG5, ABCG8, ABHD12, ABHD15, ABHD6, ABLIM1, ABLIM2, ABTB2, ABTB3, ACAN, ACRBP, ACSL4, ACSL5, ACTN2, ADA2, ADAM22, ADAM23, ADAMTS15, ADAMTS17, ADAMTS2, ADAMTS20, ADAMTS5, ADAMTS8, ADAP1, ADAR, ADARB1, ADARB2, ADCY1, ADCY2, ADCY7, ADCY8, ADCYAP1, ADD2, ADGRA1, ADGRB1, ADGRF5, ADGRG1, ADGRG2, ADHFE1, ADORA2A, ADORA2B, ADRA2A, ADRA2C, ADTRP, AEN, AFAP1, AFAP1L2, AFF1, AGBL1, AGMO, AGPAT2, AGPAT4, AGR2, AGR3, AGT, AGTR2, AGXT, AGXT2, AHR, AK1, AKAP12, AKAP13, AKAP14, AKAP5, AKAP6, AKR1D1, AKTIP, ALB, ALCAM, ALDH1A2, ALDH1A3, ALDH7A1, ALDOB, ALK, ALKBH4, ALOX5AP, ALPK3, ALX1, AMBP, AMDHD1, AMH, AMIGO2, AMN, AMOT, AMPD3, AMPH, AMT, AMZ1, ANGPT2, ANGPT4, ANGPTL4, ANHX, ANK1, ANK2, ANKDD1A, ANKDD1B, ANKEF1, ANKFN1, ANKH, ANKRD1, ANKRD29, ANKRD33B, ANKRD34B, ANKRD55, ANKRD66, ANKRD9, ANO1, ANO2, ANO3, ANO4, ANO6, ANO9, AOAH, AP1S3, APBB1IP, APCDD1, APOB, APOBEC1, APOBEC2, AQP11, AQP3, AQP4, AQP9, ARHGAP18, ARHGAP24, ARHGAP28, ARHGAP39, ARHGAP40, ARHGAP45, ARHGAP6, ARHGDIB, ARHGEF26, ARHGEF9, ARID3A, ARID5A, ARL14, ARMC3, ARMC7, ARMH4, ARR3, ARSI, ARX, AS3MT, ASB10, ASB2, ASB4, ASMT, ASPG, ASPN, ASS1, ASZ1, ATCAY, ATF3, ATN1, ATOH7, ATOH8, ATP11A, ATP13A4, ATP1B1, ATP2A1, ATP2A3, ATP2C2, ATP6V0A4, ATP6V1G3, ATP6V1H, ATP8A1, ATP8A2, ATPSCKMT, AVPR1A, AVPR2, B3GNT7, B4GALNT3, B4GALT4, BAAT, BACE2, BACH2, BAIAP2L1, BANP, BARHL2, BARX1, BARX2, BATF, BBOX1, BCL2, BCL2A1, BCL6, BDKRB1, BEGAIN, BEND6, BFSP1, BFSP2, BICD1, BICDL1, BID, BMERB1, BMP4, BMP5, BMPER, BNC1, BOLL, BRDT, BRPF3, BRSK2, BSPRY, BTBD17, BTBD8, BTC, BTG4, C11orf96, C17orf58, C17orf67, C1QL2, C1QL3, C1QTNF12, C1QTNF3, C1QTNF5, C1S, C1orf21, C3orf52, C3orf70, C6orf52, C6orf58, C7, C8A, C9, C9orf152, CA10, CA13, CA2, CA6, CA7, CA8, CA9, CAB39L, CABP1, CACNA1G, CACNA1I, CACNA2D1, CACNA2D3, CACNB3, CACNG3, CACNG4, CALB1, CALCRL, CALHM1, CALHM4, CALHM6, CALML3, CAMK1G, CAMK2B, CAMK2D, CAMKK2, CAMKMT, CAMKV, CAP2, CAPN14, CAPN3, CAPN5, CAPN9, CARD10, CARD11, CARMIL2, CASKIN1, CASKIN2, CASP10, CASQ2, CASR, CASS4, CASTOR1, CAV1, CAV3, CAVIN1, CAVIN4, CBARP, CBLN2, CBX4, CBX8, CBY1, CBY2, CCBE1, CCDC112, CCDC12, CCDC122, CCDC126, CCDC14, CCDC167, CCDC73, CCDC85A, CCDC92, CCDC9B, CCKAR, CCND1, CCND2, CCR6, CCR7, CCSAP, CD38, CD4, CD5, CD59, CD6, CD72, CD80, CD82, CD86, CD93, CDC25B, CDC34, CDCP1, CDH10, CDH12, CDH18, CDH20, CDH23, CDH7, CDHR1, CDHR2, CDHR3, CDHR5, CDK15, CDKN1A, CDS1, CDX2, CDYL2, CEBPA, CEBPD, CECR2, CEL, CELF2, CELSR1, CEND1, CEP55, CERK, CERKL, CERS3, CERS6, CFAP100, CFAP206, CFAP300, CFAP46, CFAP47, CFAP53, CFAP58, CFAP73, CFAP90, CFD, CFI, CFTR, CH25H, CHADL, CHAT, CHD7, CHDH, CHGA, CHL1, CHMP4C, CHRDL1, CHRDL2, CHRM4, CHRNA3, CHRNA9, CHRNB3, CHST13, CHST15, CHSY1, CILP, CISH, CITED4, CKB, CLBA1, CLCN1, CLCN4, CLDN10, CLDN11, CLDN16, CLDN23, CLDN4, CLIC3, CLIC5, CLMN, CLPS, CLPX, CLRN1, CLSTN3, CLTRN, CLUL1, CLVS2, CMKLR1, CMKLR2, CMPK2, CMTM8, CMTR1, CMYA5, CNGA1, CNGA2, CNGA3, CNGB1, CNGB3, CNMD, CNNM1, CNNM2, CNOT12, CNP, CNRIP1, CNST, CNTF, CNTN3, CNTN4, CNTNAP1, COCH, COL17A1, COL24A1, COL25A1, COL27A1, COL28A1, COL3A1, COL4A1, COL4A6, COL6A2, COL7A1, COL9A1, COLEC11, COLEC12, COLQ, CORO2B, CORO6, CP, CPA6, CPEB4, CPLX1, CPLX3, CPM, CPN1, CPNE9, CPO, CPS1, CRACD, CRACR2B, CRB2, CREG1, CRHBP, CRIM1, CRISPLD1, CRLF2, CRTAC1, CRYAB, CRYBB1, CRYM, CSDC2, CSF1R, CSF2RB, CSGALNACT1, CSTA, CTCFL, CTH, CTNND2, CTTNBP2, CTXN2, CUBN, CUL4A, CWH43, CXCR4, CXXC4, CYB5D2, CYBRD1, CYFIP2, CYGB, CYP26A1, CYP2D6, CYP2W1, CYP39A1, CYP7B1, CYRIB, CYSLTR1, CYSLTR2, CYSTM1, CYTL1, DAAM1, DAB2, DACT1, DAPP1, DBH, DCDC2, DCHS2, DCLK3, DCLRE1B, DCN, DCST2, DCSTAMP, DCT, DDC, DDHD1, DDO, DDX4, DEAF1, DEF6, DEGS2, DEPDC7, DES, DGKI, DGLUCY, DHRS12, DHRS3, DHTKD1, DHX40, DHX58, DIPK1C, DIPK2B, DISC1, DISP2, DISP3, DKK2, DLGAP1, DLGAP2, DLK1, DLX1, DLX2, DLX5, DMP1, DMRT2, DMRT3, DNAAF11, DNAAF2, DNAH1, DNAH10, DNAH12, DNAH7, DNAH8, DNAJB13, DNAJB5, DNAJC12, DNASE2B, DNER, DNM1, DNTT, DOCK5, DOCK8, DOCK9, DOK4, DOK6, DOK7, DOLK, DPF3, DPP10, DPP6, DPT, DPYS, DPYSL3, DRAM1, DRAXIN, DRC11, DRC3, DRC5, DRC7, DRC8, DRD2, DRD5, DSCAML1, DSG1, DSP, DTHD1, DTX3L, DUS2, DUSP1, DUSP14, DUSP15, DUSP5, DUSP6, DUSP7, DYNC1I1, DZIP1, E2F3, E2F5, EAF2, ECE1, ECE2, ECEL1, ECRG4, EDAR, EDN2, EDN3, EDNRB, EEF1A2, EEIG2, EFCAB5, EFEMP1, EFHB, EFHC1, EFHD1, EGF, EGFL7, EHBP1, EIF2AK2, EIF4E1B, EIF4E3, ELFN2, ELMOD1, ELOVL2, ELOVL4, ELOVL7, EMB, EMID1, EMILIN2, EMILIN3, EMP1, EN2, ENDOD1, ENG, ENKUR, ENOX1, ENPP3, ENPP7, ENTPD5, ENTREP2, EOMES, EPAS1, EPB41L3, EPCAM, EPHA10, EPHA6, EPHX4, EPN3, EPPK1, EPS8, EPS8L2, EPSTI1, EPYC, ERBB4, EREG, ERP27, ERRFI1, ESR1, ESRP1, ESRRB, ESYT3, ETV1, ETV4, ETV5, ETV7, EVA1B, EVA1C, EXD3, EXOC3L4, EYA2, EYA4, EYS, EZR, F13A1, F5, F8, FA2H, FAAH, FABP1, FADS6, FAH, FAM107B, FAM110C, FAM117B, FAM124A, FAM135B, FAM162A, FAM181B, FAM184B, FAM20C, FAM221A, FAM3B, FAM53B, FAM78A, FAR2, FAT2, FBLN7, FBN2, FBP2, FBXO3, FBXO43, FER, FERMT1, FES, FGB, FGD5, FGD6, FGF1, FGF10, FGF12, FGF13, FGF2, FGF20, FGF22, FGF7, FGFBP2, FGFR3, FGG, FHDC1, FHIP1A, FHL1, FIBIN, FICD, FILIP1, FILIP1L, FKBP5, FKTN, FLT1, FLT4, FLVCR2, FMN1, FMNL3, FN3K, FNDC1, FNDC11, FNDC3A, FNDC5, FNDC7, FOXA2, FOXC2, FOXF1, FOXF2, FOXI2, FOXK1, FOXL2, FOXN2, FOXN4, FOXO3, FOXP4, FRAS1, FREM2, FRK, FRMD3, FRMD4A, FRMD7, FRMPD3, FRMPD4, FRRS1L, FRZB, FSCN2, FSTL5, FTL, FUCA1, FYB1, FYN, FZD5, GABBR2, GABPB1, GABRA4, GABRB1, GABRB2, GABRD, GABRG3, GADD45G, GAL3ST2, GALE, GALNT10, GALNT14, GALNT15, GALNT16, GALNTL6, GALR1, GANC, GAP43, GAS2L2, GASK1A, GATA6, GCK, GDAP1L1, GDF11, GDF5, GDPD2, GDPD4, GDPD5, GFI1, GFRA1, GFRA3, GFRAL, GGT5, GHR, GHSR, GIT1, GJA3, GJA5, GJC2, GJD2, GJD4, GJE1, GLCCI1, GLDC, GLP1R, GLRA3, GLRB, GLRX5, GLT1D1, GLT8D2, GMDS, GMNC, GMPR, GNAL, GNAO1, GNG11, GPA33, GPBP1, GPC3, GPC5, GPC6, GPM6B, GPR141, GPR143, GPR146, GPR15, GPR156, GPR157, GPR158, GPR171, GPR174, GPR179, GPR183, GPR20, GPR27, GPR37, GPR6, GPR61, GPR68, GPR75, GPRC5B, GPRC6A, GRB14, GRB7, GREB1, GRHL1, GRHL3, GRIN2A, GRIN3A, GRIP1, GRM1, GRM3, GSC, GUCY1A1, GUCY1A2, GYS2, H1-0, HACD4, HAND2, HAO1, HAPLN1, HBEGF, HCK, HCN3, HDAC9, HDC, HECTD3, HEG1, HERPUD1, HES1, HEY1, HEY2, HFM1, HGFAC, HHATL, HHIP, HHIPL1, HIC1, HID1, HIVEP2, HKDC1, HLF, HLX, HMCN1, HMGCLL1, HMOX1, HMSD, HMX2, HMX3, HNF1B, HNF4A, HOMER1, HORMAD2, HOXA3, HOXA4, HOXA5, HOXA6, HOXA7, HOXD10, HOXD11, HOXD12, HOXD9, HPGD, HPGDS, HPRT1, HPSE2, HRC, HRH2, HRH3, HS3ST1, HSD11B1, HSD11B1L, HSD17B1, HSD17B12, HSD3B1, HSPA12A, HSPA12B, HSPA2, HSPB1, HSPH1, HTR1B, HTR2C, HTR3A, HTR5A, HTR7, IBSP, ICA1, ICOSLG, IFI6, IFIH1, IFNLR1, IGDCC3, IGDCC4, IGFALS, IGFBP2, IGFBP4, IGSF11, IGSF5, IHH, IHO1, IKBKE, IKZF3, IL13RA1, IL15, IL17RC, IL17RD, IL17REL, IL1R2, IL1RAP, IL2RG, IL31RA, IL6, IL7, IL7R, ILDR1, INA, INHBC, INPP4B, INPP5D, IQCH, IQCJ, IQSEC3, IRAG2, IRF1, IRF6, IRF8, IRS2, ISL1, ITGA4, ITGB2, ITGB4, ITGBL1, ITIH2, ITIH5, ITPKB, ITPR1, ITPR3, ITPRIP, ITPRIPL2, JAG1, JAG2, JAK3, JAKMIP1, JCAD, JCHAIN, JHY, JPH1, JPH2, KANK4, KAZALD1, KAZN, KBTBD11, KBTBD3, KCNA4, KCNA5, KCNB1, KCNC1, KCNC2, KCNG1, KCNG2, KCNG4, KCNH4, KCNH5, KCNH8, KCNIP2, KCNIP4, KCNJ10, KCNJ11, KCNJ2, KCNJ4, KCNK12, KCNMB2, KCNN2, KCNN3, KCNQ1, KCNS3, KCNV1, KCNV2, KCTD14, KCTD16, KCTD17, KCTD8, KDF1, KDR, KEAP1, KIAA0319, KIAA0408, KIAA0513, KIF12, KIF1A, KIF25, KIF26B, KL, KLC2, KLF12, KLF15, KLF2, KLF5, KLHDC8B, KLHL1, KLHL30, KLHL33, KLHL38, KLHL40, KLHL41, KLHL6, KNDC1, KPNA7, KSR1, KSR2, KXD1, L3HYPDH, LACC1, LAD1, LAMB2, LAMC3, LANCL3, LAYN, LBH, LCAT, LCP1, LCP2, LDB3, LEKR1, LGALS2, LGI2, LGR5, LGR6, LGSN, LHFPL4, LHX2, LHX8, LIF, LIMCH1, LIN28B, LIN7A, LINGO1, LINGO3, LLPH, LMO2, LMO7, LNX1, LONRF1, LONRF3, LOXHD1, LOXL4, LPAR3, LPAR4, LPAR6, LPO, LPXN, LRIT1, LRIT2, LRIT3, LRMDA, LRP11, LRP2, LRP2BP, LRP4, LRP8, LRRC10B, LRRC14B, LRRC15, LRRC19, LRRC2, LRRC20, LRRC23, LRRC3, LRRC30, LRRC31, LRRC34, LRRC38, LRRC56, LRRN1, LRTM1, LSM7, LTK, LUM, LURAP1L, LY86, LYN, LYPD6, LYPD6B, LYPLA2, MAB21L1, MAB21L2, MACC1, MAEL, MAFF, MAFK, MAK, MALL, MALRD1, MAMDC2, MAOB, MAP10, MAP3K15, MAP3K7CL, MAP7, MAP9, MAPK10, MAPK11, MAPKAPK3, MARCHF11, MARVELD2, MASP2, MAST4, MATCAP2, MATK, MATN1, MATN2, MATN3, MB, MBD2, MBOAT7, MCF2L2, MCRIP2, MCTP1, MCUB, MDGA1, MDGA2, ME1, MED1, MEGF10, MEGF6, MEIG1, MEP1A, MEP1B, MERTK, METTL24, MFAP2, MFAP3L, MFNG, MFSD2A, MFSD2B, MGAT3, MGAT4A, MGAT4C, MGAT5B, MGLL, MGP, MIA2, MICAL1, MINAR1, MINDY4, MINPP1, MKX, MLC1, MLIP, MME, MMP11, MMP2, MMP7, MMP9, MMRN2, MNX1, MOB2, MOCOS, MOGAT2, MORN5, MOV10L1, MOXD1, MPEG1, MPI, MPP7, MPPED2, MRAS, MRPS2, MSANTD1, MSRA, MSS51, MST1R, MSX1, MTMR4, MTMR7, MTSS1, MTUS1, MUC4, MUC6, MUSTN1, MXRA5, MYB, MYBL1, MYBPC1, MYBPC3, MYCL, MYF5, MYF6, MYH3, MYH7B, MYL10, MYL4, MYLK2, MYLK4, MYO15A, MYO1E, MYO1F, MYO1H, MYO3A, MYO3B, MYO5B, MYO7A, MYOCD, MYOD1, MYOM1, MYOM2, MYOM3, N4BP2L2, NAALAD2, NAGLU, NALCN, NANS, NAPRT, NBEAL2, NCALD, NCAM1, NCAM2, NCF2, NCMAP, NDNF, NDP, NDST4, NEB, NEBL, NECAB1, NECAB3, NEFH, NEK10, NEK5, NETO1, NETO2, NEU2, NEU4, NEURL1, NEURL1B, NFAM1, NFATC2, NFATC3, NFKB1, NFKBIA, NGB, NGEF, NHERF2, NHLRC4, NHSL1, NHSL3, NICOL1, NID1, NID2, NINJ2, NKD1, NKIRAS1, NKX2-3, NKX2-5, NKX6-1, NKX6-3, NLRC5, NLRP6, NME8, NMRK2, NMU, NMUR2, NOBOX, NOL4, NOL6, NOS1, NOTUM, NPC1, NPR1, NPTX2, NPY, NR3C1, NR5A2, NRAP, NRG2, NRIP1, NRIP2, NRIP3, NRK, NRROS, NRSN1, NRTN, NSMF, NT5C1A, NT5C3A, NTF3, NTN1, NTNG1, NUDT13, NUDT19, NUDT6, NUFIP1, NWD2, NXNL2, NYX, OASL, OBSL1, OCA2, OCSTAMP, ODAD2, OLAH, OLFM3, OLFM4, OLFML2A, OPN3, OPN4, OPN5, OPRK1, OPRM1, ORC3, OSGIN1, OSMR, OSR2, OTOGL, OTUD7A, OTULINL, OVOL2, OXTR, P2RY1, P2RY12, P2RY14, P2RY6, P3H2, P4HA2, PABPN1L, PACSIN3, PAK5, PAK6, PALMD, PAMR1, PANX2, PAOX, PAPLN, PAPPA, PAQR9, PARD6B, PARD6G, PARP3, PARP9, PARVB, PARVG, PAX2, PAX3, PAX5, PAX6, PAX9, PBLD, PCDH8, PCDHAC2, PCK1, PCNX2, PCSK1, PCSK6, PCYT1A, PDE11A, PDE12, PDE1A, PDE2A, PDE3A, PDE4D, PDE8B, PDGFA, PDGFB, PDGFD, PDGFRL, PDK4, PDLIM1, PDLIM3, PDLIM5, PDX1, PDXK, PDZD7, PDZK1IP1, PER2, PGBD5, PGCKA1, PGF, PHACTR3, PHEX, PHYHD1, PHYHIPL, PID1, PIGR, PIGZ, PIK3CD, PIK3IP1, PIK3R1, PIP5K1B, PITX2, PIWIL1, PKD1L2, PKD2L1, PKP1, PKP3, PLA2G2E, PLA2G4F, PLAT, PLAU, PLB1, PLBD1, PLCB2, PLCD3, PLCE1, PLCH1, PLCH2, PLCL1, PLCXD3, PLEK2, PLEKHG5, PLEKHH1, PLEKHN1, PLEKHO1, PLIN3, PLK2, PLK3, PLP1, PLPP3, PLS1, PLTP, PLXNA2, PLXNB1, PLXNC1, PMEPA1, PMP2, PODN, POMC, POP5, POPDC2, POPDC3, POSTN, PPARGC1A, PPARGC1B, PPIF, PPL, PPM1E, PPM1H, PPM1K, PPP1R13B, PPP1R14C, PPP1R14D, PPP1R17, PPP2R2B, PPP2R2C, PPRC1, PRDM1, PRDM6, PRDM8, PREX2, PRG4, PRIMPOL, PRKAG3, PRKAR2B, PRKCH, PRKCQ, PRKG2, PRKN, PRL, PRLR, PROCR, PRODH, PROM1, PRPH, PRPS2, PRPSAP1, PRR16, PRR35, PRR5L, PRRG4, PRSS12, PRSS35, PRTG, PSMD6, PSTPIP1, PSTPIP2, PTCH2, PTF1A, PTGES, PTGFRN, PTGS1, PTGS2, PTN, PTPN2, PTPN22, PTPN6, PTPRB, PTPRE, PTPRJ, PTPRN2, PTPRQ, PTPRR, PTPRU, PTPRZ1, PTRHD1, PUDP, QPCT, QRFPR, RAB11FIP4, RAB25, RAB33A, RAB34, RAB38, RAB3C, RAD21L1, RAG1, RALGPS1, RAMP3, RANBP10, RAPGEF5, RARB, RARRES1, RASD1, RASEF, RASGEF1B, RASGEF1C, RASGRF1, RASL10B, RASL11B, RASSF3, RASSF5, RASSF6, RASSF7, RASSF9, RBKS, RBM46, RBM47, RBP1, RBP3, RBP5, RBPMS2, RCAN2, RCC1, RCSD1, RD3, RDH5, REEP1, RELT, REM1, REPS2, RETREG1, RETSAT, RFC3, RFESD, RFLNA, RFTN2, RFX6, RFX8, RGCC, RGMB, RGN, RGS11, RGS14, RGS17, RGS20, RGS6, RGS7, RGS7BP, RGS9BP, RHBDF1, RHBDL3, RHCG, RHOBTB3, RHOD, RHOF, RHOH, RHOU, RIBC2, RIMBP2, RIMS1, RIMS4, RIPK4, RIPOR2, RIPPLY2, RLBP1, RLN3, RNF212, RNF26, RNF34, RNLS, ROR1, ROS1, RP1L1, RPRD1A, RPS6KA1, RPS6KA2, RPS6KL1, RSAD2, RSPH1, RSPH3, RSPH9, RSPO3, RSPO4, RTN4RL1, RTTN, RUBCNL, RUSC1, RYR1, S100Z, S1PR1, S1PR3, SACK1B, SACK1F, SACK1G, SACK1H, SALL3, SALL4, SAMD12, SAMSN1, SARDH, SARM1, SATB2, SBK1, SBK2, SCAMP5, SCG2, SCG3, SCG5, SCGN, SCLY, SCNN1A, SCNN1D, SCUBE2, SCUBE3, SDK1, SDR16C5, SEC14L1, SEC14L5, SELENOO, SEMA3D, SEMA4A, SEMA4D, SEMA4G, SEMA5A, SEMA5B, SEMA7A, SERPINB1, SERPINB5, SERPIND1, SERPINF1, SERPINF2, SERTAD4, SFMBT1, SFN, SFRP2, SFRP4, SFT2D2, SGCD, SGIP1, SGK1, SGMS1, SGPP2, SH2D4B, SH2D5, SH3BGRL2, SH3BP2, SH3RF2, SH3YL1, SHC3, SHC4, SHE, SHISA2, SHISA3, SHISA9, SHISAL2A, SHMT1, SHOX, SHROOM2, SHROOM3, SIDT2, SIGLEC1, SIGLEC15, SIK3, SIM1, SIM2, SIRAL1, SIX3, SKAP2, SLA, SLAIN1, SLC10A2, SLC10A4, SLC12A5, SLC12A8, SLC13A3, SLC13A5, SLC14A2, SLC15A1, SLC16A10, SLC16A12, SLC16A14, SLC16A5, SLC16A6, SLC16A7, SLC16A9, SLC17A6, SLC18A3, SLC1A1, SLC1A3, SLC1A7, SLC20A1, SLC22A16, SLC22A23, SLC22A3, SLC22A5, SLC24A2, SLC25A4, SLC25A48, SLC26A4, SLC29A1, SLC29A4, SLC2A10, SLC2A4RG, SLC2A6, SLC34A1, SLC35D2, SLC35D3, SLC35F3, SLC35F4, SLC35G1, SLC37A1, SLC38A11, SLC38A4, SLC39A8, SLC40A1, SLC45A4, SLC4A1, SLC4A4, SLC51A, SLC52A3, SLC5A12, SLC5A7, SLC5A8, SLC61A1, SLC67A1, SLC6A13, SLC6A14, SLC6A18, SLC6A2, SLC6A8, SLC7A2, SLC8A1, SLC9A1, SLC9A2, SLC9A3, SLC9A5, SLCO1C1, SLCO3A1, SLCO4A1, SLIT1, SLITRK1, SLITRK2, SLITRK5, SMC1B, SMIM5, SMOC1, SMOX, SMPD3, SMPDL3B, SMTNL2, SMYD3, SNCB, SNPH, SNTG1, SNTG2, SNX20, SOD3, SORBS3, SORCS1, SOST, SOX10, SOX17, SOX18, SP8, SPAG17, SPAM1, SPATA17, SPDYA, SPECC1, SPEF2, SPEG, SPHKAP, SPI1, SPIC, SPNS2, SPNS3, SPOCK3, SPP1, SPP2, SPRED1, SPRED2, SPRY1, SPTBN1, SPTBN5, SRFBP1, SRGN, SRMS, SRPRA, SRRM3, SSH2, SSPN, ST14, ST18, ST3GAL1, ST8SIA2, ST8SIA6, STAB1, STAC, STAC3, STAR, STARD8, STAT1, STC2, STK17A, STK32A, STK32B, STK38L, STK39, STK40, STOM, STON2, STOX1, STRA8, STRIP2, STS, STX11, STX3, STXBP5L, STYK1, SUCNR1, SUGP2, SULF1, SULT4A1, SUSD3, SUSD4, SUSD5, SV2C, SVEP1, SVIL, SYBU, SYCP1, SYCP2, SYCP2L, SYK, SYNC, SYNDIG1, SYNDIG1L, SYNM, SYNPO, SYNPO2, SYNPO2L, SYT12, SYT13, SYT16, SYT2, SYT7, SYT9, SYTL3, SYTL4, TACC1, TACSTD2, TAGLN, TAL1, TAOK3, TAP1, TBC1D30, TBR1, TBX15, TBX19, TBX2, TBX22, TBX4, TBX5, TBXA2R, TCF15, TCF21, TCIM, TDRD1, TDRD15, TDRD6, TDRP, TEC, TECTA, TECTB, TEKT1, TEKT2, TEKT3, TENM1, TENM4, TERB1, TERF2IP, TEX11, TFAP2C, TFAP2E, TFCP2L1, TFPI, TFPI2, TGFB3, TGFBR2, TGM2, TGM4, TH, THBS4, THEMIS, THSD1, THSD4, THSD7A, TIAM1, TIMM8A, TIMP3, TJP3, TLE4, TLL2, TLR4, TLX1, TM4SF1, TM4SF18, TM4SF19, TM7SF3, TMC1, TMC5, TMC7, TMEFF2, TMEM119, TMEM125, TMEM130, TMEM132E, TMEM139, TMEM156, TMEM179, TMEM196, TMEM198, TMEM200C, TMEM233, TMEM240, TMEM255A, TMEM26, TMEM266, TMEM268, TMEM45B, TMEM51, TMEM72, TMEM74, TMOD2, TMPRSS6, TMPRSS7, TMPRSS9, TMTC1, TNFAIP6, TNFRSF1B, TNFRSF4, TNFRSF6B, TNFRSF9, TNFSF11, TNFSF15, TNFSF8, TNIK, TNIP1, TNIP3, TNMD, TNNC1, TNNC2, TNNI2, TNNT2, TNNT3, TNS1, TNS4, TOB1, TOM1L1, TOP1MT, TOPAZ1, TOR4A, TOX3, TP63, TP73, TPBG, TPH2, TPPP, TPPP3, TRABD2A, TRAF1, TRAF3, TRAF3IP2, TRANK1, TRHR, TRIM14, TRIM25, TRIM36, TRIM45, TRIM47, TRIM55, TRIM63, TRIM67, TRIM68, TRIM9, TRPC3, TRPC4, TRPC5, TRPC7, TRPM2, TRPM3, TRPM6, TSHB, TSKU, TSPAN1, TSPAN13, TSPAN18, TSPAN2, TSPAN8, TSPEAR, TSPO, TTC36, TTC7A, TTC7B, TTC9, TTLL7, TUB, TUBD1, TXNRD1, TYRP1, UACA, UCHL1, UGP2, UGT8, UMODL1, UNC13D, UNC45B, UNC5A, UNC5C, UNC93A, UPB1, UPF3A, UPK1B, UPP2, USH1G, USP2, USP35, USP53, UTP25, UTS2B, VAMP1, VAT1L, VAV3, VDR, VEGFC, VEGFD, VGLL1, VIP, VIT, VPS51, VRTN, VSIR, VSTM2B, VSTM4, VSX1, VWC2, VWF, VXN, WASF1, WDFY2, WDR17, WDR53, WDR72, WEE2, WFDC1, WFIKKN2, WHRN, WIF1, WNT2, WNT5B, WNT6, WNT7B, WNT8B, WSCD1, WT1, WWC1, WWC3, XDH, XG, XKR4, XKR7, XYLT1, YBEY, YDJC, YJU2, YPEL2, ZAP70, ZAR1L, ZBBX, ZC2HC1C, ZC3H12D, ZC3HAV1, ZDHHC22, ZDHHC23, ZFP64, ZFYVE28, ZHX3, ZIC3, ZMIZ2, ZNF32, ZNF366, ZNF385D, ZNF423, ZNF474, ZNF518B, ZNF536, ZNF8, ZNFX1, ZP4, ZPLD1
Column: srep20957-s2.xls-Table_S4-Unnamed_4
Caption: Supplementary Tables

Genes (107): AKAP13, AKAP14, AKTIP, ALDH7A1, AMT, ANK1, ANKH, B4GALT4, BACE2, BACH2, BCL6, BICD1, CACNA1G, CACNG3, CAP2, CBLN2, CD93, CDC34, CFD, CHRM4, CISH, CKB, CLVS2, COL4A1, COL6A2, CPLX1, CPLX3, CPM, CRYM, CYP7B1, CYSTM1, DCN, DLX5, DRC5, DYNC1I1, EEF1A2, EPB41L3, FBXO3, FRMD4A, FRZB, GABRD, GMNC, HPGDS, INPP5D, JAG1, KBTBD11, KCNB1, KCNN3, LANCL3, LINGO1, LONRF3, MAFF, MAPKAPK3, MATK, MGAT3, MSRA, MTMR4, NCAM1, NGB, NOS1, NTNG1, NUFIP1, PAOX, PCDHAC2, PCSK1, PLPP3, POP5, PPM1E, PPRC1, PTPN2, PTPRE, RARRES1, RASSF5, RFC3, RGS14, SCGN, SERPIND1, SHC3, SHE, SHISAL2A, SLC35D2, SLC45A4, SLCO1C1, SLIT1, SLITRK2, SPDYA, ST8SIA6, SULF1, SUSD3, SVEP1, SYBU, TACC1, TCIM, TENM1, TENM4, TGFBR2, TGM4, TMEM179, TMEM200C, TMEM266, TMEM45B, TSPAN2, UCHL1, UTP25, VWC2, WSCD1, WWC1
Column: srep20957-s2.xls-Table_S5-Unnamed_4
Caption: Supplementary Tables

Paper: PMC4750092
